Gene lists read by software from the paper's tables and supplementary files (Rummagene). Names were converted to human gene symbols, whatever the organism studied; row order is not kept.

Genes (442): AARS1 ABCC1 ACACA ACAD8 ACADVL ACIN1 ACOT9 ACSL1 ACTA1 ACTB ACTBL2 ACTN1 ACTR2 AKR7A2 ALB ALDOA ALOX15 ANXA1 ANXA2 ANXA5 APEH APOBEC3B ARF3 ARPC4 ASAH1 ATAD3A ATL3 ATP2A2 ATP5F1A ATP5F1B ATP5F1D ATP5MF ATP5PB ATP6V1B2 ATRX BTF3 C1QBP CAAP1 CADPS CALR CALU CAP1 CAPG CASP14 CAVIN1 CBX3 CCAR1 CCDC47 CCT5 CDK11A CEBPB CFAP47 CFL1 CKB CLIC1 CNBP COPA COPB1 COPB2 COX5B CPSF6 CRNKL1 CSNK2A1 CSNK2A2 CSNK2B CTSB CTSC CTSD CTSS CYB5B DAP3 DCD DDOST DDX20 DDX23 DDX24 DDX27 DDX39A DDX41 DDX46 DEK DHX15 DHX30 DHX9 DKC1 DNAJC9 DPM1 ECHS1 ECI1 EEF1A1 EEF2 EFTUD2 EIF4A1 EIF4A3 ENO1 ENY2 EPB41 EPB41L2 ERH F13A1 FABP4 FBL FBP1 FH FLNA FSCN1 G6PD GAPDH GAR1 GEMIN4 GEMIN7 GFPT1 GNAI2 GPC1 GRN GSN GSPT1 GUSB H1-3 H2AC20 H2AZ2 H2BC18 H4C1 HADH HADHA HADHB HBB HDGFL3 HEXA HKDC1 HLA-DRA HNRNPA0 HNRNPA2B1 HNRNPC HNRNPF HNRNPK HNRNPM HNRNPU HNRNPUL1 HRG HRNR HSD17B10 HSP90AA1 HSP90B1 HSPA1B HSPA5 HSPA8 HSPA9 HSPB1 HSPD1 IFI30 ILF3 IMP3 IMP4 IQGAP1 ITGAM ITGB2 KNG1 KRT1 KRT10 KRT14 KRT16 KRT18 KRT2 KRT6A KRT7 KRT73 KRT77 KRT84 KRT9 LAP3 LARP7 LAS1L LCP1 LDHA LDHB LGALS1 LGALS3 LMAN1 LONP1 LRPPRC LTA4H LUC7L LUC7L2 LUC7L3 MACROH2A1 MAGOH MAP4K4 MAT2A MBP MCCC1 MCCC2 MCM2 MCM3 MCM4 MCM6 MDH1 MDH2 MIF MRC1 MRPL13 MRPL15 MRPL17 MRPL18 MRPL19 MRPL22 MRPL23 MRPL28 MRPL3 MRPL30 MRPL37 MRPL38 MRPL39 MRPL4 MRPL40 MRPL42 MRPL43 MRPL44 MRPL45 MRPL47 MRPL49 MRPL50 MRPL52 MRPL58 MRPS12 MRPS16 MRPS2 MRPS22 MRPS23 MRPS24 MRPS25 MRPS27 MRPS28 MRPS30 MRPS31 MRPS35 MRPS7 MRPS9 MSN MT-CO2 MT1X MTREX MUS81 MVP MYBBP1A MYH9 MYL12B MYL6 NAP1L1 NCEH1 NDUFA13 NHP2 NKRF NOL9 NOMO2 NOP10 NPM1 NUCLEOLIN NUDT21 P4HA1 PABPC3 PC PCBP1 PCBP2 PCCA PCCB PCK2 PDIA3 PDIA6 PFKP PFN1 PGAM1 PGAM5 PGD PGK1 PHB1 PKM PLD1 PNN POLR2A POP1 PPIAL4A PPIB PRDX1 PRDX3 PRDX6 PRKAR1A PRPF19 PRPF3 PRPF40A PRPF6 PRPF8 PSMB2 PSMC2 PSMC6 PSME3 PTCD3 PTPN6 PTPRC PUF60 PURB RALY RAN RAP1B RBM17 RBM25 RBM39 RBM8A RFC2 RHOC RNH1 RNPS1 RPL11 RPL13 RPL14 RPL18 RPL22 RPL30 RPL37A RPL5 RPL9 RPLP2 RPN1 RPN2 RPS13 RPS14 RPS15 RPS15A RPS16 RPS17 RPS19 RPS2 RPS21 RPS3 RPS3A RPS4Y2 RPS5 RPS7 RPSA RREB1 RRP15 RSL1D1 RUVBL1 RUVBL2 S100A6 S100A9 SAP18 SAP30BP SEC22B SECISBP2L SF3A3 SF3B1 SF3B3 SF3B4 SF3B5 SF3B6 SFXN1 SH3BGRL3 SLC1A5 SLC25A11 SLC25A22 SLC25A3 SLC25A4 SLC25A5 SLIRP SMARCA5 SMS SNRNP200 SNRNP40 SNRNP70 SNRPB SNRPD2 SNRPD3 SNRPE SNRPF SOD2 SPEN SQOR SQSTM1 SREK1 SRP9 SRPK2 SRRM2 SRSF1 SRSF2 SRSF3 SRSF6 SRSF7 SRSF9 SSB SSR4 SSRP1 STOM SUB1 SUPT16H SUPT4H1 SUPT5H SUPT6H TALDO1 TCOF1 TCP1 TGM2 THRAP3 TJP1 TKT TMED10 TMED9 TMSB4X TOP1 TPI1 TPM4 TPP1 TRA2A TRA2B TRMT10C TUBA1B TUBB TUBB2A TUBB3 TUBB4B TUBB8 TUFM TYMP U2AF1 U2AF2 U2SURP UFL1 UGDH UQCRC2 VANGL1 VDAC2 VIM WDR5 WSCD1 XRN2 YBX1 YME1L1 YTHDC1 YWHAE YWHAZ YY1 ZC3HAV1
Column: 42003_2025_8776_MOESM5_ESM.xlsx-Sheet1-Unnamed_1

Genes (97): ACIN1 ACTB ALB ATP5F1B ATP5F1C ATP5F1D C1QBP CASP14 CAVIN1 CEBPB CNBP CPSF6 DCD DDX21 DDX27 DDX41 EEF1A2 EIF4A3 ERH GEMIN4 H2AC1 H2AC20 H2AZ2 H2BC18 H4C1 HNRNPC HNRNPR HNRNPU HRG HSPA8 ILF3 KNG1 KRT1 KRT10 KRT2 KRT6B KRT9 LAS1L MACROH2A1 MCCC1 MCCC2 MRPL43 MRPL50 MRPS28 MYH9 MYL6 NAT10 NIPSNAP1 NPM1 NUCLEOLIN NUDT21 PNN PRPF40A PRSS1 PUF60 RAP1B RBM23 RBM25 RNF213 RPL11 RPL31 RPL5 RPS14 RPS17 RPS19 RPS2 RPS3 SAP18 SF3B1 SF3B3 SF3B6 SLC25A22 SMARCA5 SMN1 SNRNP70 SNRPB SNRPE SRP9 SRRM2 SRSF1 SRSF6 SRSF7 SSRP1 SUB1 SUPT16H THRAP3 TJP1 TKT TRA2A TRAP1 TUBB4A TUFM U2AF1 U2AF2 U2SURP VIM YBX1
Column: 42003_2025_8776_MOESM5_ESM.xlsx-Sheet2-Unnamed_1

Genes (7): CBS CPT1B ECHS1 GSS HMMR PCSK9 THBS3
Column: 42003_2025_8776_MOESM6_ESM.xlsx-Supplementary_Figure_S7-Supplementary_Figure_S7d

Paper: PMC12405545
